Gene lists read by software from the paper's tables and supplementary files (Rummagene). Names were converted to human gene symbols, whatever the organism studied; row order is not kept.

Genes (7): TIRAP, IRF8, IL12A, TLR2, CXCR1, TLR1, CH25H
Column: pone.0239925.s006.xlsx-sheet1-Unnamed_0
Caption: and TLR1 at 24 h after infection with the three novirhabdoviruses (Fig 4 and **S6 Table**)  Cycle threshold (Ct) values used to generate graphs in Fig 4.(XLSX)  Click here for additional data file

Paper: PMC7521715
